Paper: PMC9362915 (part 1 of 8)
Gene lists read by software from the paper's tables and supplementary files (Rummagene). Names were converted to human gene symbols, whatever the organism studied; row order is not kept.

Column: pone.0272017.s007.xlsx-SMARTS_table-Transcription_Factor
Caption: used to identify TRs that follow distinct regulatory programs in WT and Adrb2-/- cells (**S7 Table**)  Table of transcriptional regulator (TR) prediction differences between Adrb2+/+ and Adrb2-/- models.(XLSX)  Click here for additional data file
Genes (434): AATF, ACTL6A, AEBP1, AEBP2, AFF1, AFF3, AFF4, AHCTF1, AHR, AR, ARID1A, ARID1B, ARID2, ARID3A, ARID3B, ARID4A, ARID4B, ARID5A, ARID5B, ASCC1, ASF1A, ASF1B, ASH1L, ASH2L, ATAD2, ATF2, ATF3, ATF4, ATF6, ATF6B, ATF7, ATOH1, BACH1, BACH2, BAG1, BATF3, BAZ1A, BBX, BCL11A, BCL11B, BCL6, BCLAF1, BHLHE40, BHLHE41, BMAL1, BPTF, BRD7, BRD8, BUD31, CARF, CBFA2T3, CBX1, CBX2, CBX3, CBX4, CBX5, CBX7, CBY1, CCNT2, CEBPA, CEBPB, CEBPE, CEBPG, CEBPZ, CHD3, CHD7, CHD9, CHURC1, CIITA, CITED2, CLOCK, CNBP, COPS2, CREB3, CREB3L1, CREB3L2, CREBL2, CREG1, CREM, CSRNP1, CTBP2, CUX1, DACH1, DDX3X, DMTF1, DNMT1, DPY30, DTX1, DTX3L, E2F1, E2F4, E2F6, E2F7, E2F8, EBF1, ECSIT, EED, EGR1, EGR2, ELF1, ELK3, ELK4, ELOF1, ENO1, ENY2, EOMES, EPAS1, ERG, ESR1, ETF1, ETS1, ETS2, ETV1, ETV3, ETV5, ETV6, EYA1, EYA2, EZH1, FHL2, FLI1, FOS, FOSL2, FOXC2, FOXD3, FOXD4, FOXE3, FOXJ2, FOXK1, FOXM1, FOXN2, FOXN3, FOXO1, FOXO3, FOXO4, FOXP1, FOXP4, FUBP1, FUS, GATA1, GATA2, GATA3, GATA4, GATA6, GFI1, GFI1B, GLIS2, HAT1, HBP1, HDAC1, HDAC10, HDAC2, HDAC3, HDAC5, HDAC6, HDAC7, HES1, HIC1, HIF1A, HIF3A, HIVEP1, HIVEP3, HLF, HLTF, HLX, HMGA2, HMGB1, HMGB2, HMGN3, HNF4A, HOXA7, HOXC4, HSF2, ID2, ID3, IKZF1, IKZF2, IKZF3, ILF3, INSM1, IRF1, IRF2BP2, IRF3, IRF4, IRF5, IRF6, IRF7, IRF9, ITGB3BP, JDP2, JUN, JUNB, JUND, KAT2A, KCNIP3, KDM1B, KDM2B, KDM5A, KDM5B, KDM5D, KDM6A, KDM6B, KLF10, KLF12, KLF13, KLF15, KLF2, KLF3, KLF4, KLF6, KLF7, KLF8, KLF9, KMT2A, KMT2C, KMT2E, L3MBTL2, LEF1, LMO2, LMO4, LRRFIP1, LYL1, LZTR1, MAF, MAFB, MAFF, MBD2, MEF2A, MEF2C, MEF2D, MEIS1, MGA, MITF, MLLT3, MLXIP, MORF4L2, MSL3, MTF2, MXD1, MXD4, MYB, MYBL1, MYBL2, MYC, MYCL, MYCN, MYEF2, MYNN, MYSM1, NAB1, NAB2, NCOA3, NCOA4, NCOA5, NCOA7, NCOR1, NFAT5, NFATC1, NFATC2, NFATC3, NFATC4, NFE2, NFE2L1, NFE2L2, NFIB, NFIL3, NFIX, NFKB1, NFKB2, NFYA, NFYB, NKRF, NOLC1, NOTCH3, NPAS2, NPM1, NR1D1, NR1D2, NR1H3, NR2C1, NR3C1, NR4A2, NR4A3, NSD2, NSD3, PA2G4, PATZ1, PAWR, PAX5, PBRM1, PBX1, PBX3, PCGF2, PFDN1, PHB2, PHF1, PHF5A, PHTF1, PIAS1, PIAS3, PKNOX1, PNN, POU2AF1, POU2F1, POU6F1, PPARG, PRDM1, PRDM5, PRDM9, PRMT5, PRMT7, PROX1, RARA, RARB, RARG, RBBP4, RBBP7, RBL1, RBL2, RBPJ, RCBTB1, RCOR2, REL, RELB, RERE, REST, RFX3, RFX5, RFX7, RLF, RNF141, RORA, RORC, RUNX1, RUNX2, RUNX3, RUVBL1, RUVBL2, RXRA, SAP18, SATB1, SCMH1, SETDB2, SKIL, SMAD1, SMAD2, SMAD3, SMAD4, SMAD5, SMAD7, SMARCA2, SMARCA5, SMARCB1, SMARCC1, SMARCD1, SMARCD2, SMYD1, SMYD3, SNAI2, SNAI3, SOX18, SOX21, SOX4, SOX7, SOX9, SP100, SP110, SP140, SP3, SP4, SPI1, SPIB, SPIC, SREBF2, STAT1, STAT2, STAT4, STAT5A, STAT5B, STAT6, SUV39H1, SUZ12, TAF1, TAF11, TAF1A, TAF2, TAF4B, TAF9, TBX21, TBX6, TCEAL8, TCF12, TCF19, TCF3, TCF4, TCF7, TCF7L2, TEAD1, TEAD2, TFDP1, TFDP2, TFEB, TFEC, THRA, TLE5, TOX, TP53, TRERF1, TRIM14, TRIM28, TRPS1, TSC22D1, TWIST1, UHRF1, VDR, VEZF1, WWTR1, XBP1, YEATS4, ZBTB16, ZBTB33, ZBTB38, ZBTB7B, ZEB1, ZEB2, ZFHX3, ZFP36L2, ZFPM1, ZGPAT, ZHX1, ZHX2, ZMYND11, ZNF219, ZNF318

Column: pone.0272017.s007.xlsx-Only_significantly_different-Transcription_Factor
Genes (24): AEBP1, CEBPB, CEBPZ, E2F4, ETV1, FOSL2, GATA1, GLIS2, HDAC10, KCNIP3, MAFB, MBD2, MLXIP, MYNN, NFE2, NFE2L2, NR1H3, PPARG, PRDM9, RFX7, TAF4B, TWIST1, VDR, VEZF1

Column: pone.0272017.s003.xlsx-Day0_0_0_Center_C-TFRC
Caption: to regulate them. A full list of genes for each path is provided in **S3**  Tables of genes in each path of the Adrb2+/+ SMARTS model.(XLSX)  Click here for additional data file
Genes (1459): AAAS, AARS1, AARS2, AARSD1, AATF, ABCB7, ABCB8, ABCE1, ABCF1, ABCF2, ABHD14A, ABHD17C, ACACA, ACAD9, ACADL, ACAT2, ACOD1, ACSF3, ACSL5, ACTB, ACTL6A, ACTR3B, ACVR1, ACY1, ACYP2, ADH5, ADPRH, ADSL, ADSS2, AGPAT5, AGPS, AHCTF1, AHCY, AHSA1, AIMP1, AIMP2, AK2, AK6, AKAP1, AKIP1, AKT1, ALAD, ALDH16A1, ALDH18A1, ALDH7A1, ALDOA, ALG13, ALG3, ALG6, ALG8, ALKBH1, AMPD2, ANAPC1, ANAPC4, ANGPTL2, ANGPTL4, ANKRD52, ANP32B, ANP32E, AP1S1, AP1S3, AP2S1, APEX2, API5, APIP, APRT, ARHGAP21, ARHGDIA, ARHGDIG, ARHGEF39, ARL1, ARL3, ARL6, ARL6IP4, ARL6IP6, ARMC1, ARMC6, ARMCX4, ARPC1A, ASF1A, ASH2L, ASXL1, ATF1, ATG7, ATG9B, ATIC, ATP2A2, ATP5F1A, ATP5F1B, ATP5F1C, ATP5IF1, ATP5MC1, ATP5MC3, ATP5ME, ATP5MK, ATP5PB, ATP5PF, ATP5PO, ATP6V1A, ATPAF2, AZIN1, B4GALT2, BAD, BAG2, BAK1, BANF1, BANK1, BAZ1A, BCAP29, BCKDK, BCL7C, BEX2, BLVRA, BNIP1, BOLA1, BOLA3, BOP1, BRCC3, BRD7, BRI3BP, BRIX1, BTBD10, BUB3, BUD23, BYSL, C1D, C1QBP, C3, CACYBP, CAD, CADM1, CALM3, CAMK2N2, CAMP, CANX, CAPRIN1, CAPSL, CAPZA2, CARM1, CARS1, CASP8AP2, CASS4, CBR4, CBX1, CBX3, CBX5, CCAR1, CCDC124, CCDC138, CCDC18, CCDC38, CCDC6, CCNB1IP1, CCNH, CCT2, CCT3, CCT4, CCT5, CCT6A, CCT7, CCT8, CCZ1, CD19, CD22, CDC123, CDC16, CDC23, CDC25A, CDC27, CDC34, CDC7, CDCA4, CDCA7L, CDK2AP1, CDK4, CDK8, CDT1, CDV3, CENPT, CENPV, CEP152, CEP43, CEP57, CEP72, CEP76, CEP78, CEP83, CEP85, CETN3, CFAP20, CFAP91, CFB, CFL1, CHCHD1, CHCHD4, CHEK2, CHORDC1, CIAO2A, CIAPIN1, CIB1, CIDEB, CINP, CISD1, CISD3, CKAP5, CLCC1, CLEC6A, CLEC7A, CLHC1, CLIC1, CLNS1A, CLPB, CLPP, CLTC, CLUH, CMC2, CMSS1, CNEP1R1, CNIH1, CNIH4, CNOT6, CNOT9, CNPY2, CNTF, COA3, COMMD1, COMT, COMTD1, COPRS, COPS2, COPS3, COPS4, COPS5, COPS7B, COPS9, COQ3, COQ4, COQ5, CORO1C, CORO7, CORT, COX19, COX5A, COX5B, COX6B1, COX7A2, COX8A, COXFA4, CPOX, CPPED1, CPSF2, CPT2, CRELD2, CRLS1, CRYZ, CS, CSE1L, CSNK2B, CSRP1, CSTF2, CTC1, CTNNA1, CTPS1, CTSB, CUL2, CWC15, CWC27, CWF19L1, CXCL13, CYB5R1, CYC1, CYP11A1, CYP20A1, DARS1, DARS2, DBI, DCAF13, DCK, DCLRE1A, DCPS, DCTD, DCUN1D5, DDB1, DDOST, DDX1, DDX18, DDX20, DDX21, DDX27, DDX39A, DDX39B, DDX56, DEF8, DEGS1, DEK, DENR, DERA, DERL2, DESI1, DESI2, DGAT2, DHCR24, DHPS, DHRS13, DHRS4, DHX9, DIPK1B, DIS3, DKC1, DLAT, DLD, DMWD, DNAJB11, DNAJC2, DOC2A, DOHH, DPAGT1, DPY30, DRC4, DRG1, DRG2, DROSHA, DTD1, DTD2, DTYMK, DUS4L, DUSP16, DUSP22, DUSP9, DYNC2I2, DYNLL1, DYNLL2, DYNLT2B, DYRK3, DZIP3, E2F4, EBNA1BP2, EBP, ECD, ECE1, ECH1, ECHDC2, ECHS1, ECSIT, EED, EEF1AKMT1, EEF1AKMT2, EEF1D, EEF1E1, EFCAB11, EFTUD2, EGR4, EHD2, EIF1AD, EIF1AX, EIF2A, EIF2AK2, EIF2B1, EIF2B3, EIF2B4, EIF2B5, EIF2S1, EIF2S2, EIF3B, EIF3C, EIF3D, EIF3I, EIF3L, EIF3M, EIF4E, EIF4E2, EIF4ENIF1, EIF4G1, EIF4H, EIF5A, EIF5A2, EIF5B, EIF6, ELAVL1, ELOC, ELOF1, ELP1, ELP5, ELP6, ENO1, ENOPH1, EPN2, EPRS1, ERCC1, ERGIC1, ERH, ERI1, ERLIN1, ERO1A, ESD, ETAA1, ETF1, ETFA, ETFB, ETV4, EXOC3L1, EXOSC2, EXOSC3, EXOSC7, EXOSC8, EXOSC9, EXPH5, FABP5, FAIM, FAM111A, FAM133B, FAM162A, FAM185A, FAM216A, FANCB, FANCD2OS, FANCI, FANCL, FAR1, FAR2, FARSB, FASN, FASTKD2, FASTKD4, FAU, FBL, FBXO45, FCHO1, FDX1, FDXR, FKBP1A, FKBP2, FKBP3, FKBP4, FKBP7, FLNB, FMR1, FNIP1, FOSL1, FTSJ3, FUBP1, FUBP3, FUS, FXN, FZR1, G3BP1, GALK1, GAR1, GART, GAS2, GAS2L3, GATAD1, GATM, GCFC2, GCNT1, GCSH, GDE1, GDI2, GEMIN2, GEMIN5, GEMIN6, GEN1, GET1, GET4, GFM1, GFM2, GINS3, GLMN, GLRX3, GLRX5, GMDS, GMFB, GMPS, GNAI1, GNL3, GOLT1B, GOT2, GPAA1, GPR65, GPRC5A, GPSM2, GRHL1, GRPEL1, GRSF1, GRWD1, GSPT1, GSS, GSTO1, GSTT2, GTF2A2, GTF2F2, GTF2H1, GTF2H3, GTF2H4, GTF2H5, GTF3A, GTF3C5, GTPBP10, GTSF1, GUSB, GYG1, GYPC, H1-10, HACD3, HADH, HARS1, HAT1, HAUS1, HAUS3, HAUS6, HAUS7, HAUS8, HCFC1, HCN2, HDAC2, HDC, HDDC2, HDGF, HDLBP, HEATR1, HEATR3, HIKESHI, HINT1, HIRIP3, HLF, HMBS, HMGA1, HMGB3, HMGN2, HMGN3, HMOX2, HNRNPA2B1, HNRNPA3, HNRNPAB, HNRNPC, HNRNPM, HNRNPR, HNRNPU, HOOK2, HPDL, HPRT1, HPSE, HRAS, HSD17B12, HSD17B7, HSP90AA1, HSP90AB1, HSP90B1, HSPA14, HSPA4, HSPA4L, HSPA9, HSPB6, HSPD1, HSPH1, HTRA2, HTRA4, HUS1, HYOU1, HYPK, IARS1, IDH3A, IFT22, IFT57, IGF2BP3, IGSF8, IL1R2, IL33R, IL6, ILF2, IMMT, IMPA1, IMPDH2, INO80C, INO80E, INTS10, INTS12, INTS2, INTS7, INTS8, IPO11, IPO7, IRF5, ISYNA1, ITPA, ITPR1, ITPRIPL1, JADE1, JAM3, JAZF1, KARS1, KATNBL1, KCTD9, KDM2B, KDM8, KGD4, KHSRP, KLHDC4, KLHL27, KMT5A, KPNA3, KPNB1, KYAT3, LACC1, LAGE3, LAP3, LARP1, LARP1B, LARP7, LARS1, LCP1, LCTL, LDHA, LEO1, LGMN, LHFPL2, LHPP, LIAS, LIN54, LIN9, LMAN1, LMF2, LMNB2, LONP1, LOXL3, LRBA, LRFN4, LRP8, LRPPRC, LRRC40, LRRC49, LRRC59, LRWD1, LSM2, LSM3, LSM4, LSM5, LSM6, LSR, LUZP1, LXN, LYAR, M6PR, MAGED1, MAGT1, MALSU1, MANF, MAOA, MARCKSL1, MAST2, MAZ, MBD2, MCM2, MCMBP, MCPH1, MCTS1, MDH1, MDH2, MECR, MED18, MED21, MED31, MED7, MED9, MEMO1, METAP1, METAP2, METRN, METTL5, MGAT1, MICU1, MID2, MIF, MIF4GD, MIPEP, MIX23, MLEC, MLF2, MMACHC, MMADHC, MMD, MMGT1, MMUT, MND1, MOB1B, MOGS, MORF4L2, MORN2, MORN4, MPHOSPH6, MPI, MPZL2, MRE11, MRPL1, MRPL11, MRPL12, MRPL13, MRPL15, MRPL16, MRPL17, MRPL18, MRPL2, MRPL20, MRPL22, MRPL27, MRPL28, MRPL3, MRPL35, MRPL36, MRPL37, MRPL39, MRPL4, MRPL40, MRPL42, MRPL44, MRPL45, MRPL46, MRPL47, MRPL48, MRPL51, MRPL52, MRPL54, MRPL58, MRPS11, MRPS12, MRPS15, MRPS16, MRPS18A, MRPS18B, MRPS18C, MRPS2, MRPS21, MRPS22, MRPS27, MRPS31, MRPS35, MRPS5, MRPS7, MRTO4, MSH6, MSL3, MSTO1, MTAP, MTCH1, MTCH2, MTFP1, MTG1, MTHFD1, MTHFD1L, MTMR9, MTREX, MTRF1, MTX1, MTX2, MYCBP, MYCN, MYEF2, MYG1, MYO19, MYO1C, NAA10, NAA15, NAA16, NAA20, NAA38, NAA50, NAF1, NAGPA, NAMPT, NANS, NAP1L1, NARS1, NAT10, NCBP1, NCBP2, NDC1, NDE1, NDUFA10, NDUFA11, NDUFA12, NDUFA5, NDUFA8, NDUFA9, NDUFAB1, NDUFAF1, NDUFAF2, NDUFAF6, NDUFAF7, NDUFB10, NDUFB2, NDUFB6, NDUFB8, NDUFB9, NDUFC1, NDUFC2, NDUFS4, NDUFS5, NDUFS8, NDUFV1, NDUFV2, NEDD8, NEFH, NEK4, NELFA, NELFE, NETO2, NFS1, NFYB, NHLRC2, NHP2, NIP7, NIPA2, NKAIN1, NLN, NMD3, NME1, NME3, NME6, NME7, NMRK1, NMT1, NOA1, NOC4L, NOL10, NOL11, NOL7, NOLC1, NONO, NOP56, NOP58, NOP9, NPAT, NPDC1, NPLOC4, NPM1, NSUN2, NTMT1, NUCKS1, NUCLEOLIN, NUDC, NUDCD1, NUDCD2, NUDT1, NUDT16L1, NUDT19, NUDT2, NUDT5, NUP107, NUP133, NUP155, NUP160, NUP205, NUP37, NUP42, NUP43, NUP54, NUP62, NUP85, NUP88, NUP93, NUP98, NVL, NXT1, ODC1, ODF2L, OLA1, ORC2, OSGIN2, OSR2, OSTC, OTUD6B, OXCT1, OXNAD1, PA2G4, PABPC4, PACSIN2, PAFAH1B3, PAICS, PANX1, PAOX, PAQR3, PARK7, PARL, PARP1, PARP2, PAX5, PAXIP1, PBDC1, PCDHGC3, PCDHGC4, PCNA, PCSK4, PCYOX1L, PDAP1, PDCD1LG2, PDCD5, PDF, PDHX, PDIA3, PDIA4, PDIA5, PDIA6, PDK3, PDSS1, PDZD11, PDZD9, PEBP1, PELO, PELP1, PEX7, PFAS, PFDN1, PFDN6, PFKL, PGD, PGK1, PGP, PGRMC1, PHB2, PHF5A, PHGDH, PHLDB1, PI4K2B, PIGF, PINX1, PITRM1, PKM, PLA2G2D, PLA2G7, PLAA, PLAGL1, PLAU, PLEKHA2, PLP2, PLPP2, PLPP5, PLRG1, PMPCA, PMPCB, PNO1, PNP, POC1B, POC5, POGLUT2, POLA2, POLD1, POLD2, POLD3, POLDIP2, POLE2, POLE3, POLH, POLR1A, POLR2B, POLR2E, POLR2F, POLR2G, POLR2H, POLR2I, POLR2J, POLR3K, POMP, POP1, POP4, POP5, PPAT, PPFIBP1, PPID, PPIF, PPIG, PPIP5K2, PPM1G, PPP1R7, PPP1R8, PPP2R3C, PPP3CA, PPP5C, PRDM5, PRDX1, PRDX2, PRDX3, PRELID1, PRELID3B, PRKAR2A, PRKCI, PRMT1, PRMT5, PRMT7, PRPF19, PRPF31, PRPF38A, PRPF40A, PRPS1, PSMA1, PSMA2, PSMA3, PSMA4, PSMA5, PSMA6, PSMA7, PSMB2, PSMB3, PSMB4, PSMB5, PSMB6, PSMB7, PSMB8, PSMC1, PSMC2, PSMC3, PSMC3IP, PSMC4, PSMC5, PSMC6, PSMD1, PSMD11, PSMD12, PSMD13, PSMD14, PSMD2, PSMD3, PSMD5, PSMD6, PSMD7, PSMD8, PSME3, PSMG1, PSMG2, PSMG3, PSPC1, PTBP2, PTCD3, PTGES3, PTGR1, PTMA, PTPA, PTPMT1, PTPN9, PTPRS, PTRH1, PTRH2, PUS10, PUSL1, PWP1, PYCR3, RAB34, RAB39B, RABGGTB, RABL3, RAD1, RAD18, RAD21, RAD23B, RAF1, RAN, RANBP1, RANGAP1, RAPGEF5, RAPSN, RARS1, RAVER1, RBBP4, RBBP7, RBL1, RBM14, RBM15, RBM17, RBM8A, RBMX, RBMX2, RCC2, RDX, RECQL, REEP2, REEP4, REXO2, RFC2, RHOT1, RIDA, RIOX2, RIPK2, RIPK4, RMDN3, RMI2, RNASEH2A, RNF126, RNF149, RNF168, RNF26, RNH1, RNMT, ROGDI, RPA1, RPA3, RPAP3, RPF2, RPGRIP1, RPIA, RPL26, RPL27, RPL30, RPL39L, RPL41, RPN1, RPP30, RPP40, RPS19BP1, RPS27A, RPS27L, RPS29, RPS6KA6, RRBP1, RRP12, RRP15, RRP1B, RSL1D1, RTCA, RTEL1, RTN3, RUVBL1, RUVBL2, RWDD1, RWDD2B, RWDD4, RYK, S100A3, SAC3D1, SAE1, SAMD1, SAMM50, SAP30, SAR1B, SARS2, SASS6, SAXO6, SCARB1, SCCPDH, SCD, SDHB, SDHC, SDHD, SEC13, SEC61B, SEH1L, SELENOI, SEMA4C, SEMA6B, SEPHS1, SERBP1, SET, SF3A1, SF3A3, SF3B3, SF3B4, SF3B5, SFPQ, SFXN1, SH3BP4, SHMT2, SHQ1, SIGMAR1, SKA2, SKIC8, SLC12A2, SLC16A1, SLC16A3, SLC19A2, SLC1A4, SLC1A5, SLC25A10, SLC25A3, SLC25A39, SLC25A4, SLC25A5, SLC29A1, SLC29A2, SLC33A1, SLC33A2, SLC35B1, SLC35F2, SLC38A1, SLC39A6, SLC39A8, SLC4A8, SLC75A1, SLC7A1, SLC7A3, SLC7A5, SLC9B2, SLIRP, SMARCA5, SMARCB1, SMARCC1, SMC1A, SMC3, SMCO4, SMN1, SMPD4, SMS, SMYD2, SNF8, SNRNP25, SNRNP27, SNRNP35, SNRNP40, SNRPA, SNRPA1, SNRPB, SNRPB2, SNRPC, SNRPD1, SNRPD2, SNRPD3, SNRPE, SNRPF, SNRPG, SNX16, SNX8, SOD2, SPAG7, SPATA24, SPATA7, SPATS2, SPCS3, SPIN4, SQLE, SREK1, SRP19, SRSF1, SRSF10, SRSF2, SRSF9, SSB, SSBP1, SSNA1, SSR1, SSR2, SSRP1, SSX2IP, ST13, ST6GALNAC4, ST6GALNAC6, STAP1, STARD7, STIP1, STK35, STOML2, STRAP, STT3A, SUCLA2, SUCLG1, SUN1, SUPV3L1, SUV39H1, SUV39H2, SUZ12, SWI5, SYNCRIP, SYNGR2, SYPL1, TACC1, TADA2A, TAF11, TAF9, TAMM41, TANC2, TARDBP, TARS1, TARS2, TARS3, TBC1D31, TBCA, TBCB, TBL3, TCEAL9, TCERG1, TCP1, TDP1, TFAM, TFDP1, TFF1, TFG, TG, THAP12, THG1L, THOC1, THOC3, THOC6, THOC7, THYN1, TIMCC, TIMELESS, TIMM13, TIMM17A, TIMM22, TIMM50, TIMM8B, TIMM9, TKT, TLCD1, TLCD2, TM9SF3, TMA16, TMCO1, TMEM107, TMEM109, TMEM126A, TMEM126B, TMEM138, TMEM14C, TMEM183A, TMEM201, TMEM238, TMEM242, TMEM256, TMEM258, TMEM39A, TMEM69, TMEM70, TNFAIP1, TNIP1, TNNT1, TNP2, TNPO1, TNPO3, TOMM22, TOMM40, TOMM5, TOMM6, TOMM70, TONSL, TOP1, TOP1MT, TPBG, TPM1, TRAP1, TRAPPC1, TRDMT1, TRIM28, TRIM59, TRIM66, TRIM7, TRMT5, TRMT6, TRUB1, TSFM, TSLIG3A, TSLIG3B, TSPAN6, TSSC4, TTC32, TTLL12, TUBA1C, TUBB3, TUBB4B, TUBE1, TUBG1, TUBGCP2, TUFM, TWF1, TXNDC17, TXNL1, TXNL4A, TXNRD2, TYW5, U2AF1, U2SURP, UAP1, UBA1, UBA2, UBA52, UBA6, UBAP2, UBE2E1, UBE2E3, UBE2L3, UBE2T, UBXN8, UCHL1, UCHL3, UCHL5, UCK2, UFSP2, UMPS, UNG, UPK1A, UQCC2, UQCR10, UQCR11, UQCRB, UQCRC1, UQCRC2, UQCRFS1, UQCRQ, USP1, USP14, USP39, USP44, USP5, UTP11, UTP14A, UTP18, UTP4, UTP6, UXS1, VAMP7, VARS1, VAV2, VBP1, VCP, VDAC1, VDAC2, VDAC3, VPREB3, VPS36, WARS1, WDR12, WDR18, WDR3, WDR31, WDR36, WDR55, WDR75, WDR76, WDR90, WHR1, WNT10B, XK, XPNPEP1, XPO1, XPOT, XRCC3, XRCC5, XRCC6, XYLB, YARS1, YBX1, YIF1B, YIPF2, YTHDC2, YWHAB, YWHAE, YWHAH, ZBED3, ZC3HC1, ZCCHC3, ZDHHC21, ZDHHC6, ZMPSTE24, ZMYND19, ZNG1A, ZNHIT1, ZNHIT3, ZNHIT6, ZNRD2, ZRANB2, ZRANB3, ZW10, ZWINT

Column: pone.0272017.s003.xlsx-Day0_0_0_Top_A-EPSTI1
Caption: to regulate them. A full list of genes for each path is provided in **S3**  Tables of genes in each path of the Adrb2+/+ SMARTS model.(XLSX)  Click here for additional data file
Genes (1035): ABCA2, ABI2, ABRACL, ACOT7, ACSBG1, ACTG1, ADAM15, ADAM17, ADAM19, ADAM8, ADAM9, ADAMTS14, ADAP1, ADORA2A, AFMID, AHNAK, AHR, AICDA, AIFM1, ALCAM, ALMS1, ALPL, ALYREF, AMDHD2, ANKLE1, ANKRD35, ANLN, ANXA1, ANXA2, ANXA4, ANXA6, AP1S2, APAF1, APLP1, AR, AREG, ARF4, ARHGAP11A, ARHGAP19, ARHGAP26, ARHGAP33, ARL4D, ARL5B, ARMC7, ARPC4, ARSB, ASB1, ASF1B, ASPM, ATAD2, ATAD5, ATF6, ATL3, ATP10A, ATP2B1, ATP2B4, ATP8B2, ATP8B4, ATRNL1, ATXN1, AURKA, AURKB, AXL, B3GAT2, B3GNT5, B4GALT5, B9D1, BARD1, BATF, BATF3, BCAT1, BCL2L1, BHLHE40, BIRC5, BLM, BLMH, BORA, BRCA1, BRCA2, BRD9, BRIP1, BSCL2, BSPRY, BUB1, BUB1B, C1QTNF6, CABYR, CACNG8, CAPG, CAPN12, CAPN2, CARHSP1, CASP1, CASP3, CASP4, CASP7, CASTOR1, CCDC34, CCDC50, CCDC85C, CCHCR1, CCL3, CCL4, CCL5, CCNA2, CCNB1, CCNB2, CCNC, CCNE1, CCNE2, CCNF, CCP110, CCR2, CCR5, CCRL2, CD160, CD200, CD244, CD274, CD28, CD38, CD44, CD47, CD48, CD68, CD80, CD82, CD83, CD86, CDC20, CDC25B, CDC25C, CDC42, CDC42EP3, CDC45, CDC6, CDCA2, CDCA3, CDCA5, CDCA7, CDCA8, CDK1, CDK2, CDK6, CDKN1A, CDKN2C, CDKN3, CDYL, CEBPA, CELF1, CEMIP2, CENPA, CENPE, CENPF, CENPH, CENPI, CENPK, CENPL, CENPM, CENPN, CENPP, CENPW, CEP170B, CEP55, CEP89, CERCAM, CERKL, CERS4, CHAF1A, CHAF1B, CHD7, CHEK1, CHIT1, CHPT1, CHRNE, CHST11, CHST12, CHST2, CHSY1, CHTF18, CIBAR1, CIT, CKAP2, CKAP2L, CKS1B, CKS2, CLDN25, CLDND2, CLIC4, CLN3, CLSPN, CMKLR1, CMTM7, CNRIP1, COA4, COA6, COBLL1, COQ10B, COQ7, COX17, COX7A1, CPD, CPEB2, CPNE3, CPNE7, CREM, CRIP1, CRIP2, CRMP1, CROT, CRTAM, CRYBB1, CRYBG2, CRYBG3, CSF1, CSRP2, CST7, CTLA4, CTNNBIP1, CTSD, CTSW, CX3CR1, CXCL10, CXCR3, CXCR6, CYFIP1, CYP51A1, CYSLTR2, DAPK2, DBF4, DCTPP1, DCXR, DDX28, DENND1B, DENND4A, DENND5A, DEPDC1, DEPDC1B, DGAT1, DGKH, DHFR, DHRS1, DHRS3, DKKL1, DLGAP5, DMRTA1, DNA2, DNAJC1, DNAJC15, DNAJC4, DNMT1, DNPH1, DOCK5, DPH3, DSCC1, DSN1, DSP, DSTN, DTL, DTX4, DUSP14, DUSP4, DUSP5, DUSP8, DUT, E2F1, E2F2, E2F3, E2F7, E2F8, ECT2, EEA1, EGFL7, EHBP1L1, EHD4, EID3, ELMO1, EMC8, EME1, EML3, EMP1, ENDOD1, ENHO, ENKD1, ENTPD1, EPAS1, EPCAM, ERBB2, ERBB3, ERCC6L, ERRFI1, ESCO2, ESM1, ESPL1, EVI2A, EVI2B, EXO1, EZH2, F2R, F2RL2, F2RL3, FAM110A, FAM81A, FANCA, FANCD2, FANCF, FANCG, FARP1, FASLG, FBXL2, FBXO27, FBXO3, FBXO30, FBXO44, FBXO48, FBXO5, FBXW7, FBXW8, FCGR2B, FCHO2, FEN1, FGF13, FHIP1B, FHL2, FIGNL1, FKBP5, FNDC9, FOXM1, FRMD4B, FRRS1, FSBP, FSTL3, FUCA2, FUNDC2, FURIN, FUT7, FUT8, FYN, FZD5, GABARAPL1, GADD45B, GADD45G, GALE, GALNT3, GALR3, GAS7, GATA3, GBP3, GCAT, GCH1, GCNT2, GDF11, GDPD5, GEM, GFOD1, GGH, GINS1, GINS2, GLIPR2, GMNN, GNA15, GNG2, GNPDA1, GNPTAB, GOLM1, GOT1, GPD2, GPR160, GPR171, GPR183, GPR25, GPR55, GPR68, GPRIN3, GRAMD1B, GRAMD2B, GRB7, GSAP, GSPT2, GSR, GTF2E2, GTSE1, GZMA, GZMB, GZMK, GZMM, H1-0, H1-2, H1-3, H1-4, H1-5, H2AC15, H2AJ, H2AX, H2AZ1, H4C16, H4C4, H4C9, HASPIN, HAUS2, HAVCR2, HCCS, HDAC6, HDHD2, HEATR9, HELLS, HGSNAT, HIC1, HIF1A, HIP1, HIP1R, HK2, HMGB2, HMGN5, HMMR, HMOX1, HNRNPD, HNRNPLL, HOPX, HPS6, HRH2, HRH4, HS3ST3B1, HSF4, ICAM1, ICOS, ID2, IDE, IER3, IER5L, IFFO2, IFI30, IFIH1, IFITM1, IFITM10, IFNG, IFNGR1, IFRD1, IGF2R, IKZF3, IL10RA, IL12RB1, IL12RB2, IL15RA, IL18, IL18R1, IL18RAP, IL2RA, IL2RB, IL3RA, ILDR1, IMPA2, IMPACT, INCENP, INPP4A, INPPL1, INSL6, IPO5, IQGAP2, IQGAP3, IRAG2, IRAK1BP1, IRAK2, IRF4, ITGA1, ITGA3, ITGA4, ITGAL, ITGAM, ITGAX, ITGB1, ITGB2, JAML, JDP2, KATNB1, KCNK5, KCNK7, KCTD17, KIF11, KIF14, KIF15, KIF18A, KIF18B, KIF20A, KIF20B, KIF22, KIF23, KIF2C, KIF4A, KIFC1, KLF10, KLRC1, KLRC2, KLRC3, KLRD1, KLRG1, KLRK1, KNL1, KNSTRN, KNTC1, KSR1, L1CAM, LAG3, LAMC1, LAMP2, LAMTOR5, LANCL2, LANCL3, LARS2, LAX1, LCLAT1, LGALS1, LGALS3, LGALSL, LIG1, LILRB4, LITAF, LMNA, LMNB1, LMTK3, LPAR5, LPCAT4, LPGAT1, LPIN2, LPXN, LRR1, LRRC28, LRRC57, LRRC8D, LTK, LY6E, LYPLA1, LYRM1, MAD2L1, MAF, MAFG, MAGOHB, MAN2A1, MAP2K3, MAP3K8, MAPK6, MAPKAPK3, MAPRE2, MARVELD2, MASTL, MBNL3, MCM10, MCM3, MCM4, MCM5, MCM6, MCM7, MCM8, MCOLN2, MCUB, MDFIC, MED27, MED28, MELK, METRNL, MFSD2A, MID1IP1, MINDY3, MIS18BP1, MKI67, MLF1, MLKL, MMP10, MMS22L, MNS1, MOCOS, MPP2, MPZL3, MRPL57, MRPS14, MSC, MSH5, MT3, MTBP, MTFR2, MTHFD2, MUC1, MX1, MXD1, MXD3, MYADM, MYBL2, MYL4, MYL6B, MYO1B, MYO1F, MYO1G, MYO5A, N4BP1, NASP, NAT2, NBEAL2, NCALD, NCAPD2, NCAPG, NCAPG2, NCAPH, NCCRP1, NCF4, NDC80, NEBL, NEIL3, NEK2, NEK6, NEK7, NEURL1B, NF2, NFAT5, NFATC2, NFIL3, NFKB2, NFKBIE, NFKBIZ, NHSL2, NIBAN1, NIBAN2, NINJ1, NKG7, NMRAL1, NPTN, NPW, NQO2, NR4A1, NR4A2, NR4A3, NRARP, NRBP2, NRM, NRP1, NSD2, NSL1, NSMAF, NSMF, NT5DC2, NT5E, NTNG2, NUDT4, NUF2, NUSAP1, OAF, OAS3, ODF2, OGT, OIP5, OPLAH, ORC1, ORC6, OSBPL3, OSBPL5, PALM, PAQR4, PARPBP, PASK, PBK, PBX3, PCBP4, PCGF2, PDCD1, PDE1B, PDGFB, PEAR1, PERP, PFDN4, PFKP, PGLYRP1, PHF19, PHF21B, PHLDA1, PIAS3, PIDD1, PIF1, PIK3AP1, PIM1, PIMREG, PKIG, PKMYT1, PLAAT3, PLAC8, PLCD1, PLEK, PLEKHB2, PLEKHG3, PLK1, PLK3, PLK4, PLOD2, PLSCR1, PLXDC1, PLXDC2, PLXNC1, PMAIP1, PMCH, PMF1, PMM1, PMVK, POC1A, POGK, POGLUT3, POLA1, POLE, POLM, POLQ, POPDC2, POU2F2, PPA1, PPHLN1, PPIL1, PPM1J, PPP1R12A, PRC1, PRDM1, PRDX4, PREP, PREX1, PRF1, PRIM1, PRIM2, PRKAB2, PRKCG, PRKX, PRR11, PRR13, PRR5, PRSS16, PRUNE1, PRXL2A, PSAT1, PSD, PSRC1, PTGER2, PTGER4, PTMS, PTPN13, PTPN22, PTPN3, PTPN4, PTPRE, PTPRJ, PTTG1, PVR, PXMP2, PYCARD, QRFP, RAB19, RAB27A, RAB29, RAB8B, RACGAP1, RAD51, RAD51AP1, RAD51C, RAD54B, RAD54L, RALGDS, RAP1GAP2, RAP2A, RAPH1, RASD1, RASGEF1B, RASL11A, RBBP8, RCC1, RDM1, RECK, RECQL4, REEP5, REL, RET, RFC3, RFC4, RFC5, RFWD3, RGS1, RGS16, RHBDF2, RHBDL1, RHOC, RILPL2, RIPK3, RIPOR2, RIPOR3, RNASEH2B, RNF138, RNF19B, RNF216, RNF39, RNF43, RNPEP, ROM1, RORA, RPA2, RRM1, RRM2, RUMY1, RUNX2, RXRA, S100A10, S100A11, S100A13, S100A4, S100A6, S100A8, S100A9, S1PR2, S1PR5, SACK1D, SAMD3, SAMHD1, SAPCD2, SCD5, SCPEP1, SDCBP2, SDF2L1, SEC24D, SELENOM, SEMA7A, SERF1A, SERP2, SERPINB9, SGO1, SGO2, SH2D1A, SH2D2A, SH3BGRL, SH3BGRL3, SHCBP1, SHMT1, SIVA1, SKA1, SKA3, SKP2, SLAMF1, SLAMF6, SLAMF7, SLBP, SLC12A6, SLC15A3, SLC20A1, SLC22A15, SLC24A5, SLC25A13, SLC25A24, SLC25A33, SLC25A53, SLC27A4, SLC29A4, SLC2A3, SLC35D3, SLC35E4, SLC39A4, SLC43A3, SLC4A7, SLC66A3, SLC68A1, SLC9A5, SLC9A7, SLC9A9, SLCO3A1, SLCO4A1, SLFN12, SMAD3, SMAP1, SMC2, SMIM24, SMIM3, SMPDL3B, SMTN, SMYD1, SNAI3, SNTB2, SNX10, SNX18, SOAT2, SOCS2, SOCS3, SOS2, SOWAHC, SPAG5, SPC24, SPC25, SPDL1, SPRY1, SPRY2, SRCIN1, SSH1, ST14, ST3GAL4, ST3GAL6, ST7, STARD10, STARD3NL, STARD4, STIL, STK32C, STK39, STMN1, STMN2, STX11, SUB1, SUCO, SULT2B1, SUSD3, SWAP70, SYCE2, SYCP3, SYNE3, SYTL2, SYTL3, TACC3, TAFA3, TAMALIN, TANK, TBC1D2, TBC1D7, TBKBP1, TBL1XR1, TBX21, TCF19, TCIRG1, TEX15, TEX9, TFEB, TGIF1, THEMIS2, THOP1, TICRR, TIGIT, TIPIN, TJP2, TK1, TKTL1, TLCD3A, TMBIM1, TMED5, TMEM101, TMEM154, TMEM163, TMEM171, TMEM191C, TMEM198, TMEM237, TMEM37, TMEM65, TMEM97, TMPO, TMSB4X, TNF, TNFAIP8, TNFRSF13C, TNFRSF1B, TNFRSF4, TNFRSF8, TNFRSF9, TNFSF11, TNFSF14, TNFSF9, TOP2A, TOPBP1, TOX2, TPI1, TPPP3, TPST1, TPX2, TRAIP, TREX1, TRIM36, TRIM37, TRIM62, TRIM72, TRIP13, TRIP4, TROAP, TRPC1, TRPS1, TSPAN2, TSPAN31, TSPAN4, TSPOAP1, TSTD3P, TTC39B, TTC39C, TTC7B, TTF2, TTK, TUBA1B, TUBB, TUBB4A, TXN, TXNRD1, TYMS, UAP1L1, UBE2C, UBE2S, UHMK1, UHRF1, ULBP1, UNC119, UNC119B, USP48, UTF1, VAX2, VCL, VIM, VMP1, VPS54, VSIG10L, WDHD1, WDR62, WEE1, WFIKKN2, XCL1, XDH, XRCC2, XYLT1, YBX3, YDJC, ZBTB1, ZBTB32, ZBTB42, ZBTB7B, ZC3H12A, ZCCHC18, ZDHHC2, ZEB2, ZFAND2A, ZFP3, ZFP69, ZGRF1, ZWILCH, ZYX

Column: pone.0272017.s003.xlsx-Day4_-1_2_Bottom_K-GSTM5
Caption: to regulate them. A full list of genes for each path is provided in **S3**  Tables of genes in each path of the Adrb2+/+ SMARTS model.(XLSX)  Click here for additional data file
Genes (81): ADAM11, ADCY6, ADGRG5, ALDH2, ALS2CL, AMIGO2, AMPD1, AQP1, ATP1B1, BCL9, BLVRB, CCR7, CCR9, CD24, CD74, CD81, CHST15, CNN3, CNR2, CXXC5, CYTH3, DAPL1, DDX3Y, DNTT, DUSP10, ENG, EPHX1, ERMAP, EYA2, FILIP1L, GATA1, GNG11, IFNGR2, IGFBP4, IL6R, IL6ST, IRS2, ITGAE, IZUMO1R, JCHAIN, JUN, KLF1, LMO2, LYPD6B, MPEG1, MTSS1, MZB1, NME4, NR1I3, NRGN, PACSIN1, PDLIM4, PF4, PKLR, PLAUR, PLBD1, PTP4A3, RAMP1, RETREG1, RFLNB, RGCC, RGS10, RNF130, SCG5, SELL, SH3PXD2A, SLC16A5, SLPI, SOX4, ST6GAL1, ST8SIA1, STOM, TDRP, THRA, TNFAIP2, TRAT1, TREML2, TSC22D1, TSPAN32, WNT5B, XKRX

Column: pone.0272017.s003.xlsx-Day4_-1_2_Center_J-TFR2
Caption: to regulate them. A full list of genes for each path is provided in **S3**  Tables of genes in each path of the Adrb2+/+ SMARTS model.(XLSX)  Click here for additional data file
Genes (292): ABCA1, ABCB4, ABCG2, ABHD15, ACSL3, ACTN1, ACVR1B, ADA, ADGRG3, AFDN, ALDH1A1, ALDH1B1, ALOX5AP, ANGPT1, APEX1, APOE, APP, ARHGAP39, ARHGAP5, ARMCX2, ARRB1, ARRDC4, ART4, ASNS, ATN1, ATP1B2, ATP23, ATP9A, BACH2, BASP1, BBC3, BCL11A, BEND5, BLK, BPHL, BTK, CALCRL, CCDC102A, CCDC126, CCN1, CCND2, CD207, CD55, CD72, CERK, CHCHD10, CKAP4, CLEC1B, CLU, CNGA1, CNKSR3, COX6B2, CPNE4, CREG1, CRYL1, CTSL, CUEDC1, CUL9, CUX1, DAG1, DAPK1, DENND2D, DERL3, DLG4, DNASE1L3, DPH5, DZIP1, ECE2, ECM1, EEF2K, EGR3, EMID1, ENPP4, ENPP5, EPHB6, EPOR, EXT1, FADS2, FMNL3, FNTB, FOS, GABRR2, GATA2, GFI1B, GGT5, GNGT2, GP9, GPATCH4, GPC1, GPX1, GRB10, GRIA3, GSN, GSTA4, GTF2IRD1, HCN3, HEBP1, HES5, HS6ST1, HSDL1, ID3, IDH2, IFITM2, IFRD2, IFT80, IGF1R, IL4R, ITGA2B, ITGA5, KCNA2, KCNH2, KCNH3, KCNMB4, KCNRG, KHK, KIT, KLF7, KLF9, KLHDC1, LDHB, LEF1, LIPA, LMAN1L, LRIG1, LRP12, LRRC75B, LY6D, LYL1, MAML3, MAP3K14, MATK, MDN1, METTL1, MEX3A, MFHAS1, MFSD2B, MGMT, MGST2, MMP14, MPO, MPP1, MSGN1, MTURN, MUC13, MYH10, MYL9, NAB2, NCF1, NCR1, NDRG1, NFE2, NFIX, NMNAT3, NOP16, NPC2, NR1D1, NR1I4, P2RX4, P2RX7, PAK1, PALM2AKAP2, PARD6G, PARVB, PATJ, PCK2, PDE2A, PDK1, PDK2, PECAM1, PIK3IP1, PITPNM2, PKP4, PLA2G12A, PLEKHA1, PLEKHO1, PLK2, PLSCR3, PLTP, PMEPA1, POU2AF1, PPBP, PPIC, PPP1R13B, PPP1R14B, PRG2, PRICKLE1, PRKAR2B, PRRT1, PTK2, PTOV1, QSER1, RAB20, RAB38, RAB3IP, RALGPS2, RARG, RASL11B, RASSF3, RAVER2, RBM38, RCAN3, RCN3, RERE, RGMB, RGS18, RHAG, RHD, RHOB, RHOBTB2, RIPOR1, RNASE6, RNF122, RNF157, SAMD14, SATB1, SCML4, SDSL, SELENOP, SEMA4B, SESN1, SH3BP5, SHF, SLC12A7, SLC14A1, SLC16A10, SLC19A1, SLC22A3, SLC25A23, SLC25A25, SLC38A5, SLC43A2, SLC49A4, SLC6A19, SMAD1, SMC6, SMO, SMYD5, SNN, SOX13, SPHK1, SPIRE1, SPNS2, SPRED1, SPRED2, SPSB1, SRM, STEAP3, STX2, SYDE1, TAL1, TBXA2R, TCF7, TET1, TFAP4, TGFBR3, TIMP2, TMEM108, TMEM176B, TMEM40, TMEM9, TMIE, TMLHE, TNFRSF10B, TNFRSF12A, TNFSF8, TPD52, TRIB2, TRIM13, TRIM32, TRIO, TRMT61A, TSC22D3, TSPAN33, TSPAN8, TTC28, TTC3, TUBB1, TUBB2A, TUBB2B, TULP3, TXNIP, TXNRD3, TYROBP, UNC5CL, USP28, VIPR1, WDFY4, ZBTB10, ZBTB4, ZCWPW1, ZNF318, ZNRF1
